Paper: PMC10232821
Gene lists read by software from the paper's tables and supplementary files (Rummagene). Names were converted to human gene symbols, whatever the organism studied; row order is not kept.

Column: Table_1.xlsx-Sheet1-ABHD2
Caption: potential genes associated with anoikis were screened through the literature and Genecards database ( **Table S1**)  The anoikis -related genes from GeneCards database  Click here for additional data file
Genes (411): CEACAM5, CD44, TNFSF10, BAG1, SDCBP, LTB4R2, ONECUT1, MMP13, CTNNB1, ZEB1, PTK2B, SFRP1, XIAP, PIK3R1, TPM1, VPS37A, MUC1, MYO5A, PLAUR, MTDH, AKT3, PLAT, KRT14, ARHGDIB, TUBB3, EDIL3, CEBPB, RAC1, CEACAM6, SMARCE1, TLR3, BMP6, TNFRSF1A, RAC3, CDK11A, EPHA2, CDKN1A, ITGA4, PRKCQ, FER, ITGB5, SETD2, MMP9, ANXA2, CEACAM3, CTTN, LAMC2, RHOG, CEMIP, BIRC3, ZEB2, CDKN2A, CEACAM1, PAK2, JUP, ACP1, APOBEC3G, CLU, SPIB, BSG, SMAD4, CASP8, PTK6, MNX1, DYNLL2, IRF6, PRKCI, GSK3B, ETV4, AFAP1L1, AKT1, PTPN11, ANGPTL4, LGALS3, MCL1, THBS1, ILK, NOTCH3, DAPK2, LMO3, CASP2, ARHGEF7, TSC2, ITGA5, SATB1, HGF, CRIPTO, SLCO1B3, CRYAB, ITGB4, CDCP1, LTF, BCL2L15, CXCL12, SIK1, FASLG, SNAI2, SLC39A6, AFP, CD63, ROCK1, EHMT2, ITGA8, FBLIM1, LPAR1, PRP4K, TNC, CD36, MAPK3, RBL2, ACTG1, GRHL2, PIK3R3, MMP2, AKT2, BNIP3L, KDM3A, CSPG4, SIRT3, CDKN3, PTGS2, CRYBA1, TRIM31, BIN1, ADCY10, NTF3, PPARG, ZNF304, TIAM1, BCL2L1, MAPK11, BRCA2, CDC25C, EZR, CSK, CASP3, KL, MAPK1, CYCS, NRAS, COL4A2, PIN1, PITPNC1, BUB3, PBK, HTRA1, CEACAM8, CCAR2, QSOX1, BCL2L11, MDM2, AR, OCLN, F3, MTA1, SESN2, IGF1, STK38, ANXA5, IGF1R, STAT3, CPT1A, VTN, PCNA, CDC42, MET, BNIP3, TP63, CEACAM4, ENDOG, PIK3CB, S100A7, NTRK2, ITGAV, ATF2, RELA, IL6, SIK2, PPP2R2D, KLF12, CCDC178, KDR, ARHGDIA, NOTCH1, SH3GLB1, BST2, DAP3, MAP3K7, YAP1, MAPK8, ANKRD13C, SRC, PPP2R1A, PIK3C2B, CCN6, EGFR, TLN1, ABHD4, CRABP2, CDH2, SLC2A1, RHOA, OLFM3, FASN, LAMA3, BAD, CASP9, IFI27, DOCK1, BID, TP53, MAP2K2, HIF1A, CAV1, FAS, LDHA, BCAR1, CDH1, CTNND1, MYC, SCRIB, MYBBP1A, RHOQ, PAK1, CXCL8, NTRK1, TSG101, GNE, CCND1, HMCN1, CHEK2, CDH3, FOXA1, ITGA2, CD151, HAVCR2, BRMS1, RANBP9, SERPINA1, PAK3, PRKCA, SRSF3, BDNF, CALR, LGALS1, ADAMTSL1, CDK1, INHBB, BAX, MSLN, CTBP1, SIRT6, ELANE, CXCR4, HMOX1, NTRK3, MAD2L1, KRAS, CFLAR, HSP90B1, CTNNA1, ATF4, OGT, ID2, CCR7, PDK4, FGF2, CBL, SIRT1, RPS6KA3, EEF2K, RAD9A, EIF2AK3, FADD, RHOC, S100A4, BMF, SESN3, TLE1, RB1, RIPK1, IKBKG, PPP1R13B, PTK2, EZH2, ELK1, BAG4, PDPK1, TFDP1, TLE5, TP73, LAMB3, EDAR, PDGFRB, CLDN1, MAP2K1, GLO1, PTRH2, BRAF, GKN1, UBE2C, ITGB3, SMAD7, NGF, CCN2, SPHK1, CDKN1B, PPP2R5A, TRAF2, PTPN1, F10, PARP1, PIP5K1C, PLK1, PIK3R2, EDA2R, CPEB2, MYH9, PDCD4, SERPINB1, CDK11B, PRKD1, BIRC5, PDCD6IP, SESN1, CCDC80, ITGB1, CSNK2A1, PPP2CA, MAVS, SHC1, E2F1, CASP10, SPP1, LATS1, NDRG1, SPINK1, SP1, NOX4, BCL2L2, PTHLH, EGF, SIRPA, YWHAZ, BUB1, HRAS, HSPB1, BCL2, PTEN, SFN, PIK3CG, HMGA1, ZNF32, CD24, ITGA6, GLI2, LRP1, STK11, EPHB6, ITGA3, TIMP1, RBFOX2, DAPK1, NFE2L2, XAF1, BAK1, TGFB1, PIK3CA, HK2, PHLDA2, CCN1, TWIST1, MMP11, RHOB, GLUD1, TNFRSF10B, SOD2, COL13A1, TAGLN, ZBTB7A, ITPRIP, ANGPTL2, FOXC2, FOXO3, TNFRSF12A, PAK4, EEF1A1, PLG, RAF1, PLAU, FN1, PRKACA, DLG1, SERPINE1, SKP2, CASP6, NQO1, MAOA, PRDX4, ABL1, PYCARD, ERBB2, MTOR, IQGAP1, VEGFA, MAP3K1, GDF2, MGAT5, PXN, RPS6KB1, RACK1
